Gene lists read by software from the paper's tables and supplementary files (Rummagene). Names were converted to human gene symbols, whatever the organism studied; row order is not kept.

Genes (5): ASMT CNP CPLX4 GABRA6 MCHR2
Column: mmc1.pdf-1-Ensembl_ID_mRNA; mmc1.pdf-1-mRNA_Gene; mmc3.pdf-6-Ensembl_ID_mRNA; mmc3.pdf-6-mRNA_Gene

Genes (23): CACNG3 DOK4 FGD3 GPR52 HTR1A IGFBP2 IMPG2 LIX1 LRTM2 MBP MFRP MOBP NCDN NSMF OPALIN PABPC1L2B PLSCR4 PTTG1 RBP3 RCVRN SEPTIN6 SNRPB SPON1
Column: mmc1.pdf-2-ENSG00000112706; mmc1.pdf-2-IMPG1; mmc3.pdf-7-ENSG00000112706; mmc3.pdf-7-IMPG1

Paper: PMC12703153
